Paper: PMC12276683
Gene lists read by software from the paper's tables and supplementary files (Rummagene). Names were converted to human gene symbols, whatever the organism studied; row order is not kept.

Column: 40104_2025_1236_MOESM2_ESM.xlsx-Table_S10-Unnamed_1
Genes (14): CCDC158, MTHFD2L, EXOC6, TRIB2, NREP, RND3, SMC6, MSMO1, RAPGEF1, CCNC, KIT, SYCP2, SPARCL1, IRS2

Column: 40104_2025_1236_MOESM2_ESM.xlsx-Table_S11-Unnamed_1
Genes (120): PGM2, MED28, KCNIP4, DMRT2, CHRNA9, PNISR, PDS5A, WDR19, CNOT6L, MAP9, SLC30A9, LGI2, TUBB3, DHX15, COQ3, UCHL1, HHIP, RHOH, COX7B2, PI4K2B, PPP2R2C, ASIC5, MEI4, KDR, GABRA4, ATP8A1, PDCL2, CLRN2, HS6ST3, POU4F2, CTSO, NR3C2, TBC1D1, TMA16, SPMIP2, C4orf46, TMEM144, RBM47, TKTL2, PCDH7, AASDH, PPID, TEC, FSTL5, SLIT2, QDPR, SOWAHB, ALB, GUCY1A1, PGCKA1, CCDC149, TMEM156, SPMAP2L, RBPJ, N4BP2, NSUN7, ETFDH, TMEM33, SEPSECS, GABRA2, PDGFRA, FRYL, PRDM7, TDO2, SEPTIN11, NWD2, SFRP2, ARAP2, RFC1, SYNPO2, RAPGEF2, CRACD, RXFP1, ANKRD17, CNGA1, DMRT1, MYO5B, POLR2B, TMEM165, FNIP2, COX18, BEND4, KLHL5, SLC10A7, RASL11B, UQCRFS1, NPY5R, DEF8, MSMO1, LIMCH1, SEL1L3, IGFBP7, USP46, DCHS2, ZNF827, APBB2, IQCM, GRIA2, ADGRL3, SRP72, KLF3, MARCHF1, FAM114A1, GLRB, SCFD2, PHOX2B, PPARGC1A, SLC10A4, NPY1R, SLC4A4, ASCC3, NAF1, CLOCK, ENPEP, PAICS, KIT, PPAT, SOD3, DKK2, SHISA3
